Paper: PMC5884424 (part 2 of 6)
Gene lists read by software from the paper's tables and supplementary files (Rummagene). Names were converted to human gene symbols, whatever the organism studied; row order is not kept.

Column: NIHMS74384-supplement-Supplementary_table_11.xlsx-deg_MEP_vs_HSC_up-Unnamed_0
Caption: relationships, was further analyzed through pairwise comparisons (Fig. 4e, Supplementary Fig. 4e, Supplementary Table 5-**11**)
Genes (525): UTP11 MTERF1 RPP30 CDC45 TPSAB1 SMC3 RAB3C MIPEP POLE3 SH3PXD2B IPO5 KBTBD6 PALB2 LAMTOR2 TYMS MPHOSPH10 ALG8 EIF2S1 RPN1 STAM NCOA4 LDHA PKIG GINS1 IMP4 NDUFC2 PHB1 TPSB2 TMX1 PCCB EIF6 SLC40A1 LMBR1 H2AZ1 BRCA1 NCAPH UBE2V2 CAT MPC2 DCAF13 DAP3 CDC6 PCNA MRPS23 HAUS6 DYNC2I2 UROD CEP55 MRPS25 FRG1 SPTBN2 ERAL1 AURKA STXBP6 SHMT1 UQCR10 RMI2 KARS1 SLC25A15 AIRIM TIMM17A BRI3BP TCF19 VDAC3 RAE1 RAD51 FAM178B BCS1L COX8A LEF1 DRG1 TUBB PPAT SERPINB1 SLC12A6 ADSL TUBA1B MTRR ATP5MF MRPL18 HSPE1 PMP22 FOXRED2 PAG1 FAM234B CACYBP TSPAN12 PGD MINPP1 DNMT1 PRKAG1 SEPTIN7 CENPW PCGF6 RTKN2 SNRPE HMGB2 CLEC12A NECTIN1 ORC1 GEMIN8 DNAJC6 CCNF CCT5 ZNF607 MPP1 CDK1 RNASE6 CTPS1 TSR1 SUCLA2 RPF2 MED12L DLGAP5 ALDOA RHAG ACAA2 GPI CTSW DUSP10 NFE2 JPT1 TMEM33 RHEX FAM111B S100A4 PTH2R KPNA2 TMEM14C MRPL51 POLR2G CTNNBL1 EXO1 NOP56 ZWINT NDUFS8 KIF20B ABRACL CPA3 SLC24A3 VRK1 MDH2 PARK7 PSMA4 MCM3 LYPLA1 ANP32E GTF3C4 ANKRD50 PLEK TALDO1 RUVBL1 SRPRB MND1 CYP2J2 RFC2 APOC1 DDIAS MAOA HBB VSTM1 TMEM106C PIGW CPPED1 CD36 RBX1 ISY1 MICAL2 CWC27 POLR1E ACADM MELK HMGB3 NUCLEOLIN CCT8 FANCA USP13 HMBS TREML2 MCM7 ATP5F1A FABP5 HDC STIP1 LY6G6C BRIP1 CD38 EBNA1BP2 C1orf174 ECHDC1 NAA38 FUCA1 CFL1 LDHB NUTF2 CDK8 AHSA1 STT3A HSPA9 RAP2B ALDH1B1 DARS1 GATA1 TSFM PLEKHJ1 INO80C TMCO1 POGLUT3 SLC25A5 SSBP1 XK GTF3C6 DDI2 RAD51AP1 HBS1L MCCC1 ZNF714 PPIA EXOSC8 NDUFS6 TIMM8B STOML2 MRPL15 HNRNPF MPDU1 KIF15 CPB1 PUS7 NUSAP1 ALOX5AP SLC43A3 ARHGAP42 MYL12A UBE2C RPL39L POLE2 HNRNPR NPM1 UHRF1 PSMB7 NDUFAF1 SPAG5 RFESD CNRIP1 SLC25A20 DAD1 TXN2 SPC24 RABL3 CKS1B MCM5 NDFIP2 DHX33 AAAS ERH P2RX5 MAP4K4 APOBEC3C DMC1 ABCG2 AK4 PITPNM2 MIIP PLEKHA8 TMBIM6 SKP2 HSPD1 PSMD8 DCTPP1 PYCR1 AVPI1 MCM10 NAT1 TAF5 PSMC4 NDUFB6 SF3A3 LAMTOR5 ATP6V1D PCLAF NPL PSMC3IP DYNLL1 BCCIP CDC123 HAT1 FKBPL CNKSR2 DHRS9 GLUL SLC25A6 SOX4 PSMB2 EXOSC10 ING5 EREG RGS18 MLLT11 HPRT1 TP53 PAK1IP1 HLTF CDC5L HENMT1 GGCT MRPS10 SPCS2 MCM4 XRCC5 ANKRD35 ITGA2B CALM2 LRPPRC HMMR DBR1 MRM3 UBR7 UBL4A HIGD1A ASPM UQCRC2 KCNH2 PSMD2 GINS2 PDCD4 CYCS NCAPG RYR3 TOMM22 SEC11A MYL4 NOP16 CD40LG PTMA DHX9 XRCC2 SKA3 VDAC1 NUP133 B4GALT2 PSMD11 MCM2 MRPL40 MRPS35 CENPK SYNCRIP SDHD ATP5MC3 MDH1 DPAGT1 ATP5F1B ZNF487 UQCRQ MYBL2 MCM6 SLC25A19 HBD LEPR SESN2 TSN COPS3 ANXA1 KIF14 PA2G4 TMX2 KEL NDUFB11 RPL26L1 GPX4 MRPL22 AHCY CCNG1 DNAJC8 RMDN2 LSM5 PTPN6 PSMG1 ATXN10 DDX39A TFRC CRACD MTCH2 PAICS CENPP SAYSD1 ZNF730 PSMD14 SLC14A1 TAGLN2 PLD1 TRMU RPA2 MRPL36 DKC1 CHEK2 GUSB CCT6A NCAPG2 POLR1C DEPDC7 TIPRL NIPSNAP3A ZNF367 SRP9 CENPM CENPU HSPA8 CCNQ BIRC5 CCT4 STMN1 RRM2 CIAPIN1 NAA20 CLSPN ATG4C CDK6 PRDX3 THBS1 ASF1B HADH PSMD4 ATOX1 MPV17L2 UBE2L3 CCT7 NME1 MAP3K21 TOR1A EIF4G2 GCM1 TRIB2 TTK LAS1L AMHR2 EXOSC5 DHFR NDUFB9 SAMM50 LPCAT3 NNAT FBXO7 PRDX2 CXADR EIF2B1 MCM8 ACTB AURKB POLD2 OSBPL9 ANK1 KIF23 TMPO PPBP PDHA1 TFR2 HPGDS TTC1 TPSD1 MTHFD2 ATP5MC1 CA1 SNRNP25 KIF4A BANF1 FAM32A HARS1 AMMECR1 KLHL27 SNRPD1 ATAD5 TMED2 NASP NOLC1 UBE2N RAN CCT2 HAUS1 MRPS22 MS4A3 PARPBP SMIM13 ASH2L SNW1 ABCF2 PEG3 SHCBP1 POP7 HMGB1 SRA1 TIMM8A GDI2 MRPS12 ADD2 PUM3 HMGN2 PRKDC ATIC MUC1 NDUFA12 AIFM1 SLIRP TDG ZEB2 RBL1 NDUFA5 PLIN2 COPS5 RPUSD3 PDHB RAD54L TPI1 ACLY GAPDH IMPDH2 MS4A2 NUDT21 SLC27A2 ILF2 LHFPL2 MRPL13 RPN2 CDC25A FDPS TXNDC17

Column: NIHMS74384-supplement-Supplementary_table_11.xlsx-deg_MEP_vs_HSC_up-hgnc_id
Caption: relationships, was further analyzed through pairwise comparisons (Fig. 4e, Supplementary Fig. 4e, Supplementary Table 5-**11**)
Genes (524): TMCO1 TFR2 CLEC12A PCCB UBE2V2 ANXA1 HSPE1 BRCA1 PYCR1 PSMG1 PRKDC KBTBD6 ZNF714 DHFR POLD2 EIF4G2 MAOA DNAJC6 S100A4 AURKB ZNF367 DKC1 CA1 ATP5F1B DHRS9 SSBP1 HAUS6 HSPA8 SLC43A3 MIPEP SLC24A3 CPPED1 NDUFB11 MIIP XRCC2 ABCF2 CCT8 HMBS SLC12A6 PDHB KIF14 NECTIN1 HNRNPR MPC2 NDUFA12 SF3A3 SRA1 PPIA BIRC5 DUSP10 RAN PLEKHA8 MPDU1 ZEB2 ASH2L UBL4A MCM2 ATXN10 PSMD14 TCF19 TAGLN2 SLC27A2 KLHL27 USP13 CCT6A PA2G4 PCLAF POLE2 CACYBP GINS1 PLEK MINPP1 TRIB2 TYMS MRPL40 NCAPG HAUS1 GGCT LEPR SRPRB AHSA1 PTH2R HAT1 NAA20 EXO1 LAMTOR5 SUCLA2 LSM5 TMPO PSMD4 EIF2B1 MRPL18 MDH1 DBR1 ATP5MF STAM PSMB2 ABRACL DAP3 LAS1L XRCC5 BRI3BP GPX4 MCM5 DYNLL1 POGLUT3 NOLC1 ANKRD35 MRPL36 CCNF PDCD4 FABP5 PEG3 DAD1 MELK GUSB SLC25A15 HADH PCGF6 MICAL2 HBS1L SHMT1 NDUFB9 TFRC PSMD2 PARK7 NCAPH TPSAB1 CYP2J2 CFL1 SKA3 SNRPD1 RFC2 SPCS2 INO80C RTKN2 MTCH2 UQCRQ DHX33 HDC TPSB2 CRACD GAPDH CTSW AIFM1 CD40LG EIF6 PUM3 BCCIP KCNH2 HNRNPF SLC25A19 KEL ING5 JPT1 LYPLA1 MRPL22 CD36 KIF23 GTF3C4 STT3A MND1 UTP11 CD38 PCNA PPAT FANCA TSFM POLR1E MYL12A TRMU TOR1A COX8A FRG1 NDUFS6 IPO5 TALDO1 SNRPE FAM178B CAT DNMT1 TPI1 ERH ANK1 RNASE6 ATP5F1A DMC1 PALB2 TMEM14C H2AZ1 PPBP RBX1 PLD1 EXOSC5 KIF20B HSPD1 STIP1 ANP32E SDHD SKP2 NUSAP1 CCNQ TXNDC17 HBD MRPS10 PARPBP TMEM33 CENPW AMMECR1 EXOSC8 XK PLIN2 ARHGAP42 CDC5L EXOSC10 HLTF PUS7 UBE2N ATIC NOP56 NUP133 LPCAT3 TTK PSMC4 LMBR1 SLC25A6 ZNF730 C1orf174 PIGW KIF4A GTF3C6 HBB ATP5MC3 SMC3 MYL4 CENPK NDUFB6 RFESD FDPS RAP2B TUBA1B NDUFA5 SPAG5 TSN VSTM1 SLC25A5 GDI2 ASPM MRPS35 DHX9 HSPA9 SNRNP25 MS4A2 PRDX3 MCM10 HPRT1 MCM8 IMP4 RGS18 CDC6 POLR2G ACADM NAT1 CNKSR2 UQCRC2 ORC1 ACTB NCAPG2 HMGB2 NOP16 CCT5 SEC11A RBL1 TIPRL NUCLEOLIN NDUFC2 TMED2 CPA3 GLUL FKBPL THBS1 AVPI1 SERPINB1 SHCBP1 NDUFS8 CIAPIN1 EBNA1BP2 NIPSNAP3A TAF5 POLE3 CDC45 DEPDC7 NPM1 CWC27 GEMIN8 DCAF13 LAMTOR2 AMHR2 TMX1 CDC25A MPHOSPH10 TP53 MPP1 ANKRD50 DDX39A RHEX MRPS12 CCT7 CCNG1 VDAC1 FUCA1 CPB1 PMP22 SPC24 MPV17L2 PSMD8 CENPU CHEK2 STOML2 EREG CENPM LY6G6C EIF2S1 NPL AAAS ATP6V1D CALM2 RUVBL1 ATP5MC1 STMN1 SLC14A1 RMI2 APOBEC3C LDHB RAD51 UBE2C ILF2 HPGDS MUC1 RPF2 CTNNBL1 MCM7 PAK1IP1 ITGA2B NCOA4 PAICS NDFIP2 RPL39L MAP4K4 PSMD11 RPN2 KARS1 MTERF1 MRM3 CCT4 ISY1 MRPS23 COPS5 ALDH1B1 UROD RABL3 DRG1 NAA38 TSPAN12 CLSPN MTRR BCS1L PTMA NDUFAF1 RRM2 RHAG MRPL15 PSMC3IP CENPP ZNF487 ASF1B UBR7 PITPNM2 HIGD1A FOXRED2 RAD51AP1 RAD54L CTPS1 SH3PXD2B RPN1 P2RX5 MCM4 TUBB PSMA4 TXN2 PHB1 ALDOA ACAA2 GCM1 PTPN6 POP7 VRK1 TPSD1 HMMR CEP55 TMEM106C HMGB3 RAE1 NUTF2 TIMM17A TDG AHCY RPA2 FAM32A AIRIM MRPL51 POLR1C ABCG2 STXBP6 UHRF1 RPUSD3 TTC1 CXADR SLIRP MCM3 NFE2 MRPS25 PRKAG1 NASP VDAC3 MRPS22 FAM234B SMIM13 ATOX1 PRDX2 MS4A3 TIMM8B LDHA DCTPP1 NNAT TIMM8A IMPDH2 SLC40A1 CDK8 MDH2 PKIG ATAD5 ACLY TMX2 KPNA2 MLLT11 RAB3C AK4 BRIP1 AURKA CKS1B MYBL2 RMDN2 CDK6 ADD2 MCCC1 COPS3 DLGAP5 SOX4 FAM111B ZNF607 APOC1 MTHFD2 GATA1 LRPPRC BANF1 FBXO7 DDI2 MCM6 HMGB1 PGD TMBIM6 LHFPL2 CYCS HARS1 SRP9 ZWINT SPTBN2 LEF1 DNAJC8 ATG4C SAYSD1 TSR1 DARS1 UBE2L3 CCT2 SAMM50 CDC123 TOMM22 HMGN2 CDK1 UQCR10 PDHA1 SLC25A20 RPP30 ADSL B4GALT2 SESN2 SEPTIN7 DPAGT1 GINS2 SNW1 GPI ECHDC1 PSMB7 PAG1 ALG8 DYNC2I2 RYR3 CNRIP1 MED12L PLEKHJ1 KIF15 SYNCRIP MRPL13 ALOX5AP DDIAS HENMT1 NME1 ERAL1 NUDT21 OSBPL9 TREML2 RPL26L1

Column: NIHMS74384-supplement-Supplementary_table_11.xlsx-deg_MEP_vs_HSC_up-hgnc_symbol
Caption: relationships, was further analyzed through pairwise comparisons (Fig. 4e, Supplementary Fig. 4e, Supplementary Table 5-**11**)
Genes (523): CDK1 AMMECR1 PDHB FRG1 POLE2 HENMT1 TTK ATP5F1B RYR3 ACADM PRDX3 TMCO1 UHRF1 ACTB TOMM22 LRPPRC MCM10 MPV17L2 NPL HMMR EXO1 NDUFB11 CIAPIN1 KPNA2 SPAG5 LPCAT3 PA2G4 STAM POLR2G MRPL51 MIPEP HMBS CDC25A CCT5 RFC2 TSN LAS1L RABL3 PRDX2 BCS1L POGLUT3 RAD51AP1 PDCD4 DDIAS DNAJC6 DHFR TFRC NDUFAF1 PPBP HMGN2 ORC1 CEP55 NCAPH ERH DNAJC8 MIIP MTERF1 DAP3 SRP9 MDH1 MRPL18 FOXRED2 CKS1B RBX1 MTRR XRCC2 CCNG1 TMEM106C SESN2 TP53 DCAF13 RAB3C TIMM17A NOLC1 XK SLC27A2 EXOSC8 PSMB2 MAOA RPA2 CENPU PSMD4 UQCR10 ILF2 CPB1 MCM3 TMBIM6 RPL39L SUCLA2 SLC25A5 PLEK EBNA1BP2 HMGB2 EREG PLIN2 MRPS35 LEPR DDX39A TCF19 DAD1 CYCS ZNF487 JPT1 CFL1 VSTM1 NDUFA5 CLSPN CWC27 PSMG1 NAA20 ZNF367 ANXA1 CCNQ MCM7 ARHGAP42 CCT7 MCM5 AHCY ATOX1 PSMD2 BRI3BP PIGW BCCIP PARK7 SRA1 TREML2 TPI1 PHB1 CDC123 MAP4K4 GLUL MPHOSPH10 KLHL27 AK4 CD38 APOC1 SERPINB1 FABP5 KIF23 HSPD1 CTNNBL1 MYL12A NDUFS6 IMPDH2 PCNA SLC25A19 TSFM ATP5MC1 KIF4A KIF14 NUSAP1 PEG3 HSPA9 RPUSD3 COX8A CTSW ACAA2 PSMD14 PMP22 ANKRD50 DYNC2I2 GINS2 ISY1 RHAG DNMT1 CDC6 KARS1 MCM2 AIRIM SNRNP25 CNKSR2 AHSA1 SKA3 MRPL22 GTF3C6 SLC12A6 KCNH2 PCLAF ZNF607 GTF3C4 ANK1 AMHR2 CLEC12A ZNF714 SLC43A3 TALDO1 CXADR UBE2V2 CNRIP1 AURKA PCCB COPS5 TMEM14C EIF6 HSPE1 SNRPE EXOSC5 TTC1 NASP TIPRL TMEM33 TIMM8A FAM111B DMC1 CACYBP CCT6A FAM32A SRPRB NNAT MRPL13 SPTBN2 HDC HMGB1 HAT1 UBE2C CCT4 SPC24 SNW1 ING5 RFESD GDI2 DUSP10 CHEK2 DPAGT1 NFE2 MCM4 PUS7 MRPS22 PITPNM2 TSPAN12 PLEKHJ1 VDAC1 UQCRQ DHX9 LSM5 HARS1 PSMD11 TPSD1 EIF4G2 C1orf174 SAMM50 GATA1 NCAPG UBR7 PLD1 ATP5MF PTPN6 NUCLEOLIN NCAPG2 SEC11A CPPED1 PRKDC POLE3 CRACD SOX4 CENPP RNASE6 CDC45 ASPM DARS1 PSMB7 ANKRD35 TSR1 TAF5 MRPL40 ALG8 TAGLN2 KIF15 PCGF6 UTP11 MPP1 MUC1 POLR1C MTCH2 MPDU1 RAE1 DKC1 DBR1 HMGB3 SLC40A1 DYNLL1 LHFPL2 PPIA FBXO7 TRIB2 ABCF2 FANCA INO80C PAG1 LEF1 CDK8 CCT2 HIGD1A MS4A3 AURKB S100A4 FAM234B CD40LG SLC25A15 TXN2 MINPP1 LDHB TMED2 TMX1 AVPI1 DLGAP5 BANF1 P2RX5 RPL26L1 NME1 APOBEC3C PGD SHCBP1 PAICS POLD2 ALDH1B1 ACLY TDG NDUFB9 COPS3 PSMD8 SLIRP SHMT1 HAUS1 ABCG2 HPRT1 SLC25A20 ATP5MC3 NUDT21 SF3A3 ALOX5AP RPN1 SNRPD1 PLEKHA8 BIRC5 MRM3 TXNDC17 SMIM13 DHRS9 MCCC1 ZWINT ZNF730 MCM6 MRPS25 KIF20B PKIG MYL4 STIP1 B4GALT2 CYP2J2 NCOA4 ASF1B STOML2 TUBB FUCA1 SDHD VRK1 ATIC FDPS RMI2 IPO5 SKP2 NUTF2 PTMA MS4A2 PAK1IP1 UBL4A RAP2B MLLT11 SMC3 HSPA8 ANP32E NUP133 LY6G6C BRCA1 HAUS6 NDUFC2 PDHA1 CTPS1 PSMC3IP ASH2L RPF2 ATG4C PUM3 ITGA2B ATAD5 GPI CENPM EXOSC10 LAMTOR5 CENPK VDAC3 FKBPL RAD51 ERAL1 SAYSD1 SYNCRIP RHEX GPX4 MDH2 BRIP1 ADSL HBB MRPL15 SH3PXD2B TPSAB1 HBD H2AZ1 SLC24A3 MTHFD2 DEPDC7 RMDN2 NDFIP2 MPC2 ATP6V1D SLC25A6 FAM178B STXBP6 MRPL36 CDK6 NPM1 CALM2 TOR1A ZEB2 CA1 PTH2R PSMA4 AAAS HADH CCT8 RPN2 RRM2 HLTF GAPDH DHX33 ALDOA TMPO NOP56 CCNF PARPBP MCM8 SLC14A1 TFR2 NIPSNAP3A GCM1 RPP30 GEMIN8 PPAT MND1 USP13 GGCT EIF2B1 AIFM1 LAMTOR2 STMN1 MRPS10 TYMS EIF2S1 MED12L MELK ATXN10 RGS18 DCTPP1 CENPW UQCRC2 TPSB2 ATP5F1A ADD2 NDUFS8 LDHA HPGDS OSBPL9 KBTBD6 RAD54L PSMC4 CDC5L UROD RBL1 STT3A TRMU TIMM8B NECTIN1 XRCC5 GUSB DRG1 NOP16 RTKN2 UBE2N ECHDC1 CD36 PYCR1 POP7 POLR1E MRPS23 NDUFB6 IMP4 MYBL2 CAT TMX2 HNRNPF ABRACL LMBR1 NAA38 SPCS2 LYPLA1 DDI2 THBS1 SSBP1 MICAL2 RUVBL1 MRPS12 PRKAG1 GINS1 TUBA1B NAT1 UBE2L3 HNRNPR KEL NDUFA12 CPA3 HBS1L PALB2 RAN

Column: NIHMS74384-supplement-Supplementary_table_11.xlsx-deg_MEP_vs_MPP_up-Unnamed_0; NIHMS74384-supplement-Supplementary_table_11.xlsx-deg_MEP_vs_MPP_up-hgnc_id; NIHMS74384-supplement-Supplementary_table_11.xlsx-deg_MEP_vs_MPP_up-hgnc_symbol
Caption: relationships, was further analyzed through pairwise comparisons (Fig. 4e, Supplementary Fig. 4e, Supplementary Table 5-**11**)
Genes (186): SMYD2 HSPD1 HDC TMPO PIGO FAM178B STMN1 PSMD14 CDC45 SLC30A1 EIF3A HBS1L SERBP1 CENPP CCNB2 CHEK1 DKC1 FANCD2 AK2 SLIRP MLLT11 GALC NPL MELK SESN2 RHAG FCGR2A RTKN2 ATP5MC3 IL7 ALOX5AP MCM8 BRIX1 FOXRED2 SPC24 POC1A ASPM STIP1 PRIM1 CCT2 MCM2 UBE2C ATP5MF MPC2 MCM3 BAK1 EXO1 LMAN1 CA1 MYBL2 DCLRE1A PLIN2 DGKQ PITHD1 CDK6 HSPA8 HLTF HMGB2 TSR1 TYMS PSMA4 UBE2V2 NDUFB6 MCM5 CDC6 SNRPE KIF23 ANP32E CCDC51 ACSM1 TYROBP RRP9 TTK WDR76 MGAT4B CKS1B NOP56 BIRC5 SLC14A1 RAD51AP1 NUF2 NDUFA12 SSB UHRF1 HSPA5 RAN DIPK1A KCNH2 GINS2 NUSAP1 BUB1 FABP5 TEX261 H2AZ1 MASTL PCLAF ZNF607 ZNF367 HMGN2 MS4A3 NUFIP2 MRPS10 TMX1 TSSC4 HSPE1 LEF1 BAHD1 ATP5MC1 NIBAN1 CDK1 IFT81 OAT LYAR ANP32A MDH1 PSMA5 HSH2D SNRPD1 GCM1 TSN CENPW XPO1 LILRA2 CDCA5 MCM4 NELFCD GTF3C4 SLC25A5 DDX55 MEX3A TMEM14C BUB3 RCL1 NSUN2 FBXO7 GNB2 TUBA1B NASP HPGDS ZNF430 SPAG5 APOC1 KEL HMGB1 CXADR CLSPN MTHFD2 KIF15 STX18 RRM2 POLDIP3 CTNNBL1 POLE2 GBGT1 CEP55 TCF19 PAICS NUP155 C9orf40 AMD1 BRCA1 NCAPG APOBEC3C CENPO CANX ATAD5 CACYBP GNG2 NME1 RPAP3 SELPLG MUC1 NQO1 USP1 RHOT2 MS4A2 AMHR2 FIGNL1 SAYSD1 DLGAP5 MCM7 BCL2 DNAJC19 CCNE2 SEMA3C MCM10

Column: NIHMS74384-supplement-Supplementary_table_11.xlsx-deg_MEP_vs_LMPP_up-Unnamed_0; NIHMS74384-supplement-Supplementary_table_11.xlsx-deg_MEP_vs_LMPP_up-hgnc_id
Caption: relationships, was further analyzed through pairwise comparisons (Fig. 4e, Supplementary Fig. 4e, Supplementary Table 5-**11**)
Genes (482): KLHL27 GTF2A2 ATP5F1A TMPO ERI2 MRPS35 ETV5 VDAC2 SLC40A1 SERPINB1 HYAL3 THBS1 CPB1 NOP56 KIF4A EPOR PRKAR2B KLHDC8B ETFA CENPK FASTKD2 CDC25A NUDT4 SPTBN2 MPC2 DHRS9 MS4A3 ZEB2 ACADM AHCY ZW10 RAD51AP1 MYL4 SNX11 RFT1 NCAPG MRPS22 CFH FANCI CCT7 SPC25 MPP1 RMND5A RFC2 HBD AMHR2 TMEM116 PNP RFESD PSMA4 PDIA6 HMGB2 CRYM GATA1 AIRIM ZNF45 GNL3 ANKAR MINPP1 AAMP MT1X NIBAN1 HSPD1 ACAT1 HIGD1A THOC3 GLRX3 POLQ TNFAIP8 TYMS PIGZ G6PC3 SKA3 PDZD8 CA2 HENMT1 EREG HPGDS RHAG CCDC90B LDHA CYCS GTF2F2 TANGO6 TPST1 PKIG ASPM NUCLEOLIN SLC25A5 NIPSNAP3A THOC5 LYAR PPM1H NOLC1 CNRIP1 CHCHD4 MYH10 GDI2 ELOC ACSM1 FREM1 CSF1 ANP32E ZBTB16 CALM2 TREML2 TBL3 CD40LG ELOVL1 THNSL1 GHITM VDAC1 PLXDC2 TPI1 CDC6 DDX3Y RNASE6 CEP55 SLC25A15 MICAL2 STMN1 BIRC5 PSMD8 DCAF13 MRPS10 KCTD15 CENPU PDHB PEX11A RMI2 ARL2 DEPDC7 MTCH2 CKS2 INO80C NPM1 HSPA8 ATG4A PLIN2 PHTF1 CXADR CACYBP RPN1 HBS1L ATP5MC1 TWNK PRKRA CASP9 SLC25A19 KIT GAR1 DLGAP5 CCT8 APEX2 NAA38 NARS2 PTGES3 B3GALNT1 CXXC1 TMSB15A TSN UBE2V2 HLTF RPP38 POLR1C MCM4 PLEKHA8 EPB42 SNX17 PDLIM1 MCM3 SERBP1 CTNNBL1 DHFR WDR76 PUF60 KCNN4 TESK2 SPC24 FASTKD3 ATP6V0A2 DCTPP1 STRADB ARL4A ATP5F1B MDH1 ADH5 HSPA5 GPI SSB RABEPK GYG2 DLD LHFPL2 LIG4 MAOA NQO1 POLR2H NECTIN1 TXLNA MUC1 SINHCAF AK2 CCT4 NASP NLE1 TFRC GGCT CAPZA2 PCLAF ZNF555 MYC CENPW MAP7D2 TPSAB1 ASH2L SDCBP NUDCD3 TUBA1B RAN ADD2 REXO2 SLC27A2 IFT56 PDCD4 TMEM41A SLC37A4 HNRNPA2B1 CCDC34 TMEM232 CABLES2 CEP97 GPR137B PAICS PSMB5 RPS27L CCNF BYSL WT1 MTMR8 FAM171A1 CSF2RB HSP90AB1 EIF2A ATIC TPSD1 CHP1 TC2N SFXN4 SYNCRIP EIF3A NFIA DARS1 AIMP2 HARS1 CCNB2 PDSS1 ARV1 TCP1 LSM5 USP13 BRCA1 AURKA MTHFD2 HEG1 FAM114A2 C1GALT1C1 MVB12A EBNA1BP2 LYSMD1 GOT1 FHL2 TTC1 GART NDUFB6 UBE2C MCM7 SEPTIN8 MRPL13 ITGA2B RRP9 HACD3 SHMT1 SARS1 MGST1 CDC45 SORBS1 CLSPN CDK1 PRTFDC1 GPATCH4 XRCC5 CPSF3 ILF2 CD38 TFR2 PSMD14 DPM2 SF3A3 EXO1 BRIP1 ERH NVL SAYSD1 SRPRB POLD2 MECOM TUBB SAE1 ZNF184 PNMT MPV17L2 GSTZ1 CENPO POP7 CHCHD3 TTK RNASE1 SKA2 POLRMT UROD PDCD10 PSMB2 HNRNPF SLIRP KIF23 ATAD5 CRACD STON2 SHCBP1 CARD9 DHX15 ACTB POLR1B APOC1 GINS3 HMMR IPO5 KEL LRPPRC FARSA PUDP PDHA1 ERAL1 ZNF883 HMGB1 ZNF181 TWSG1 ADSL GNAQ FARP2 TARS1 MND1 CISD2 DYNLL1 CTNNA1 GTF3C3 TRIM6 NCAPG2 CS TRMO FAM178B CCT5 HDC ZNF691 GTPBP4 RAP2B PIGN FABP5 CDC123 DNAJC6 DKC1 PSTPIP2 H2AZ1 DPAGT1 PTH2R SVOPL LEPR MACIR HADH CA1 ANK1 NEK2 CLU HDAC2 PPA2 UBE2T KIF14 NUF2 EIF4G2 SLCO4A1 CPPED1 MCM2 MYBL2 MRPL34 MCM10 TADA2A IFRD2 SLC14A1 TXNL4B AP2B1 SNRPD1 HSPE1 DHCR24 NME1 PRDX2 ARHGEF12 KIF15 EIF4E CDC23 GLYCTK TMCO6 CCT2 GATA2 MRPL3 ACLY PPIE TAF9B NUDT5 STXBP6 WDR12 CMPK2 COPS3 ZNF576 CD36 DHX9 MCM8 LDHB RAB3C ANXA2 MTHFD1 SDHB KCNH2 MS4A2 CMSS1 SPCS1 ABCE1 CHD7 SRI PLS3 SNW1 FBXO7 ATP2B4 H2AC11 S100A6 C17orf58 PHYH RAD51 KIF2C MS4A4E KATNAL2 ACAA2 CIAPIN1 ALDH1B1 CWC27 AURKB TMEM14C RCL1 CCT3 EIF2B2 TTC23 ATP6V1D CASP3 MECR TUBA1C ACSM3 PMP22 NDUFAF1 HNRNPLL PRDX3 C8orf33 CAT UBL4A SRSF1 POC1A UGGT2 CDK6 RPA2 UMPS CD2BP2 CPVL SLC27A6

Column: NIHMS74384-supplement-Supplementary_table_11.xlsx-deg_MEP_vs_LMPP_up-hgnc_symbol
Caption: relationships, was further analyzed through pairwise comparisons (Fig. 4e, Supplementary Fig. 4e, Supplementary Table 5-**11**)
Genes (479): FAM171A1 NDUFB6 DPAGT1 GNL3 CXADR GGCT CDC6 DPM2 CIAPIN1 RPA2 DHCR24 SNRPD1 LDHB ZW10 APOC1 HMMR HEG1 ADD2 PAICS CD2BP2 MS4A4E CABLES2 PUF60 MYH10 EIF4G2 NME1 TRIM6 C17orf58 B3GALNT1 PHYH ACAA2 NOP56 EREG SAE1 FREM1 NLE1 TMCO6 PCLAF GART FASTKD2 STON2 LHFPL2 HNRNPLL CDK6 CKS2 PLEKHA8 CEP97 SHMT1 NUCLEOLIN MUC1 STMN1 ITGA2B RPS27L MS4A3 EIF3A MAOA ZNF45 ERH PDSS1 USP13 ACSM3 MCM7 DNAJC6 MINPP1 TFR2 DLGAP5 NVL KLHL27 KCNN4 C8orf33 HYAL3 HMGB2 TTC1 ACTB MGST1 GYG2 GOT1 MCM4 HBS1L CDK1 AMHR2 MYC POLR1B ERAL1 LYAR HLTF TCP1 CS DKC1 GPI SLIRP SORBS1 NASP SHCBP1 CARD9 SNW1 HSP90AB1 SDHB FAM178B POLQ CACYBP DYNLL1 SPCS1 LIG4 TMEM116 TPSAB1 NDUFAF1 HIGD1A TANGO6 PPIE CCT3 ALDH1B1 KIF14 EIF2B2 PLIN2 EBNA1BP2 SPTBN2 ATIC TWSG1 CDC23 VDAC2 FASTKD3 GLYCTK EXO1 PDIA6 CMPK2 ZNF883 SLC25A19 TNFAIP8 SKA3 FBXO7 DDX3Y RPP38 CMSS1 REXO2 MTCH2 GLRX3 RABEPK TMEM232 SLC27A2 TUBA1B G6PC3 DARS1 PTH2R ACLY POP7 CRACD RMND5A TXLNA PNP LEPR SLC40A1 TMEM41A MECOM IFRD2 CAPZA2 SLC25A5 MCM3 MACIR HSPD1 CALM2 FARP2 C1GALT1C1 MPP1 CYCS BIRC5 ATP5MC1 TMPO ANK1 BRIP1 S100A6 GTF2F2 VDAC1 RPN1 PPA2 PRKRA PDCD4 PIGZ MECR PPM1H KCTD15 ATP6V1D PDZD8 SF3A3 RNASE6 KATNAL2 POLR2H TPSD1 DEPDC7 SLC27A6 COPS3 TMSB15A NCAPG2 GTF2A2 RAP2B GPR137B ADH5 TESK2 LYSMD1 RAN ABCE1 CPSF3 RCL1 HSPA5 MAP7D2 SLC25A15 TARS1 ARL4A PLS3 ANP32E SYNCRIP ARHGEF12 NECTIN1 GDI2 CENPU HSPE1 CTNNA1 NQO1 CCNB2 CENPW INO80C IFT56 CISD2 ACADM CENPO PLXDC2 WDR76 LDHA APEX2 ATAD5 FABP5 ASH2L SVOPL PRTFDC1 CHCHD4 HNRNPA2B1 TSN NFIA NIPSNAP3A SNX17 SINHCAF FHL2 DCAF13 CLSPN RFT1 RHAG UBE2V2 DHX15 MTHFD2 AK2 MVB12A KCNH2 WT1 CHP1 HPGDS NAA38 H2AZ1 CCNF ANKAR ASPM PDLIM1 PSMB2 ILF2 CCDC90B SPC25 CPB1 IPO5 EPOR AP2B1 CTNNBL1 CCT7 RNASE1 KIF2C RAD51 ZNF576 CD36 MT1X MICAL2 ATG4A CCT8 HBD ANXA2 UGGT2 PUDP POLRMT TREML2 H2AC11 HNRNPF ZBTB16 FAM114A2 ARV1 ETV5 PSMB5 SPC24 ETFA BYSL EIF2A MND1 UBL4A SERPINB1 CHD7 CFH GATA1 MPC2 CD38 CPVL DHX9 LSM5 SLC14A1 KIF15 MTMR8 CRYM EIF4E WDR12 PRKAR2B MRPS10 SAYSD1 MYL4 LRPPRC XRCC5 CA1 TRMO HADH ATP5F1B CDC25A GPATCH4 DHRS9 GTPBP4 NEK2 CENPK THOC3 SDCBP GHITM GTF3C3 DLD NPM1 PSTPIP2 KLHDC8B MRPS35 THNSL1 RAB3C TFRC SRSF1 PEX11A CLU MDH1 CEP55 TPST1 UBE2T MRPL34 PSMA4 STXBP6 TADA2A CSF1 KIT NUF2 TTK PSMD8 HARS1 CASP9 FANCI UMPS MPV17L2 SRPRB ATP6V0A2 THBS1 PDHB CNRIP1 ATP2B4 PSMD14 ZNF555 PRDX2 TTC23 SERBP1 ZNF691 SFXN4 UBE2C AIRIM RMI2 CCT2 NUDCD3 ACAT1 MCM10 SKA2 SNX11 ZNF181 ERI2 MTHFD1 RFC2 CDC45 BRCA1 GNAQ CD40LG PIGN CHCHD3 AAMP AHCY NCAPG KIF4A GSTZ1 AIMP2 HDAC2 DHFR KIF23 CASP3 RAD51AP1 RFESD ZEB2 MRPL13 PMP22 AURKB TUBB HACD3 HMGB1 GAR1 CCT5 NOLC1 ELOVL1 NUDT5 CXXC1 TAF9B SRI HSPA8 STRADB MYBL2 POC1A CCT4 SLCO4A1 MCM2 GATA2 TUBA1C POLD2 ELOC MS4A2 ZNF184 ATP5F1A ADSL UROD KEL GINS3 PRDX3 PDCD10 MRPS22 EPB42 PHTF1 SLC37A4 TBL3 DCTPP1 PTGES3 TXNL4B HDC CPPED1 RRP9 SSB TC2N MRPL3 POLR1C THOC5 CCDC34 PNMT TMEM14C NARS2 AURKA CDC123 PDHA1 ARL2 TYMS CA2 CSF2RB NUDT4 PKIG NIBAN1 MCM8 CWC27 CAT TPI1 HENMT1 FARSA ACSM1

Column: NIHMS74384-supplement-Supplementary_table_11.xlsx-deg_MEP_vs_MLP_up-Unnamed_0
Caption: relationships, was further analyzed through pairwise comparisons (Fig. 4e, Supplementary Fig. 4e, Supplementary Table 5-**11**)
Genes (925): GSS NNAT ELF1 MRPS10 HSP90AB1 OAT MYC SRSF3 ZNF607 AK2 RPA3 ACAA2 SLC40A1 KPNA2 ADH5 SSR1 MSH2 CD55 TIMELESS IMPDH2 ZNF426 MOSPD3 FTCDNL1 EEF1E1 PPIL1 NASP TIMMDC1 PSMC4 TEX9 ESYT1 FKBP11 PEX7 EOGT UQCRC1 SLC25A27 PRADC1 SLC38A5 PCCB NPM1 BUB1 RTN3 DLD HPGDS CCNC HS2ST1 RIDA GALNT14 ATP2B4 PRKAG1 DLC1 MAPRE1 PRPS1 FBXO4 C5orf22 PLA2G12A MORN2 ABCC5 TUFM SNRPD3 ZNF286A NIPSNAP3A ATXN1 JKAMP DDX50 MYB WDR41 NDUFC2 FAM171A1 RPA2 NUCKS1 MIMS2 MTHFD1 GNG5 KCTD15 RHAG TPST1 G6PC3 PGAP4 CHD7 PDHB CRYGD PRDX2 SRI HSPA5 NME8 FAM149B1 CLDND1 PAPSS1 HMGB1 DNA2 EPRS1 MAOA SLC3A2 DPAGT1 CDCA7L ZBTB16 CSNK2A2 MINPP1 ALDOA DHRS7 H2AZ1 C21orf58 PKM PJA1 PTEN MTCH2 CEP55 ACAT2 ISOC1 MCM5 DRC8 SPCS2 RAN GFPT1 PRSS21 SNX6 MAD2L1 YES1 NUSAP1 RAD51AP1 CNBP DHX9 NME1 FKBP3 CDC123 ELOVL5 MOCS2 LDHA FOXRED2 NDUFS1 IPO5 THRB UFM1 CCT4 KNSTRN BID MTHFD2 EIF4G2 CST7 ACLY TMED2 EXOSC3 NSMCE1 ANXA5 DECR1 NDUFB3 GFI1B DENND10 MAP7 PPP3CA PRPS2 PAICS ATP7B VWA5A CENPS B4GALT2 MORF4L2 VDAC1 SLC39A4 SERINC3 CNRIP1 FSTL1 SHMT2 SLC43A3 GATB PPP1CB CIAPIN1 CCNG1 PCNP SMPDL3B GALM UBE2C UBE2V2 LDHB ECHS1 ERI2 PPIE NEK3 LYAR RAB38 SMUG1 CCNF PLIN2 TFRC CENPV RPN2 AEBP2 FAM162A MRPL48 SHMT1 DNMT1 ANP32E CASP6 HADH LYPLA1 PSMC1 MCM2 ATXN10 XRCC5 PIGO MPHOSPH6 C11orf58 GSTZ1 GPR141 CLEC9A FANCI ETFA PARVB POLQ LSM5 TNFAIP8 RPA1 PUM3 TRIM59 SEPTIN11 ZNF883 TREML2 PARPBP DUT TUBE1 IDNK PDHA1 STOML2 CCNB2 PRKACB KIF15 SEPTIN8 RRM2 HIGD1A ATP5F1A DCAF13 ATG3 SRPRB PEX12 CD84 ANAPC13 EIF3M RABL3 PSMB5 INSIG2 LEPR TTC1 SCD FREM1 CD164 TPMT ITGB3BP PPP5C INO80C SMU1 PRKAR2B ATP6V1A WDHD1 GSTM5 S100A6 MSRB3 BDH1 ABRACL FAAP20 CCT8 EPDR1 SPIN4 PNPO RFC2 GYG2 GINS2 HAT1 PLEKHG1 RPN1 CWC27 TCN2 NOL11 BAG2 KYAT3 UBA5 ATP5PB POGLUT1 PHTF1 SRP9 TESPA1 BCAT1 HMGB2 GSTM3 CCNDBP1 EIF4E2 GAPDH CENPW FARSB PLK4 EIF2A RPRD1A WDR76 SORBS1 EIF3J MECOM COPS5 DDX1 PDCD5 NUP155 BRCA2 GNAI3 PSD3 SYNCRIP GMPS SKAP2 CD40 TECR PSMA5 NIPSNAP1 CPVL TRIM26 LANCL2 EIF2S1 NUDT15 GATA1 FAM111B THBS1 CEP20 CRACD IMPDH1 POLR2H MCM7 HAUS4 BUB1B VMA21 TP53 GHITM ACO1 PA2G4 SRP72 AIDA KLHL5 DTL PTH2R CCNB1 DNAJC8 ETAA1 RMND1 SUMF2 LHFPL2 REXO5 DSCC1 CRYM HDC CDC7 RDX SDCBP UGDH HNRNPA2B1 TBK1 LARS1 ZDHHC2 PPT1 TXNL1 POLD3 APOBEC3C PON2 IMPA1 PSMF1 SNAPIN KARS1 MELK LAMTOR1 MRPS35 MPV17L2 ANXA7 EPHX2 METTL25 CAPZA2 STEAP3 PLEKHA8 DNAJC15 SNTB1 GINS1 IQGAP3 GNAI1 CISD2 CACYBP PIN4 VMP1 CDK1 RAD23B NET1 BZW1 HELLS ACADM MRPL3 TMEM106C RAB3D BLVRA HNRNPF PARP1 TESMIN CSF2RB DEPDC7 TCF19 DPH2 TRIM6 ZNF451 SRSF1 NOLC1 BANF1 MRTO4 MMGT1 BRCA1 APIP SPCS1 CYCS OAZ1 GMPR MRPL51 GATA2 KIF2C G3BP1 PMP22 SINHCAF PUF60 MDH1 TOMM22 TULP4 TPI1 ALDH18A1 NT5M KIFAP3 MND1 SF3A3 DYNLL1 TIPRL MRPL1 CTNNBL1 CDK6 GPATCH4 SKA2 SLC35F2 TRH VDAC3 PSTPIP2 ATP6V0A1 TMX1 COMT GLO1 NOP58 BTF3L4 CPA3 NMT2 BCL6B STMP1 CRHBP GGCT RAP2B HACD3 HSPD1 INIP MYCT1 HAUS1 HPRT1 PDHX ACTR6 CLNS1A FCER1A MICAL2 NT5DC2 AMHR2 TMEM33 GTF2A2 ASAP1 RFT1 MAGED1 SLC29A2 STAM SFXN4 SLC29A1 CAPZA1 METTL1 MTPAP HBS1L THYN1 RBBP4 BIRC5 PARK7 EIF4E PTK2 GNAQ SLC22A17 REC8 TUBA1C PPA2 PLAC8 GTF2H5 RANBP1 TWNK PTGS1 POLR3K BUB3 OGFOD1 DHFR HEBP1 PSMD8 MECR NARS1 BOLA3 ATP6V0A2 ANXA1 ECH1 TMEM230 JPT2 TWSG1 RBMX UBL4A YWHAZ OGG1 DHRS9 CHCHD3 CDCA7 LSM12 KHDRBS3 PDCD4 CCDC181 IKZF2 TUBB2A PKIG NUDT7 MLLT3 VBP1 RTCB SRGN COQ3 KCNQ5 BZW2 ALDH6A1 SMS ATIC LRPPRC HLTF ALDH1A1 PPP2R1A ALG8 HSBP1 TMEM209 HMGN4 ZNF420 SLC27A2 EPGN RHOBTB1 SDHD GCM1 MCM6 STRADB EPOR CHD1L SETMAR HPS3 COPS3 ZNF410 CNOT9 MICU1 CASP3 TMEM126A LTA4H EBNA1BP2 IDH3B PTPN7 CD36 B3GLCT NDUFAB1 DLGAP5 MRPL18 PIP4K2A OSTC PSMC3 POLR2C CDC6 MRPL19 PRTFDC1 SLC39A8 HACL1 CCNH TADA3 ALDH1B1 TIMCC PSMA4 ACSM3 CBX3 METAP1 PSMD14 GTF3C6 KLF9 CDK4 PUS7 POLD2 FEZ2 DNAJC12 MAGED2 SERPINB1 PLD1 CENPH BSG TFR2 PTPN11 CCT3 HMGN5 ARL6 NCAPH2 RBBP7 APOOL BLZF1 MS4A3 PPM1H MYH10 ACTB NUP93 ZNF155 FBXO7 SLC39A6 FAM76A CD38 PDIA6 XRCC6 SRSF6 NAA80 PSMD11 SPC24 SORD DKC1 FAM124B PGK1 PMS1 IARS1 SUPT16H AK4 SEH1L RNASEH2A DTD1 CEP15 EIF2B1 THOC5 SAE1 CXCL3 EREG NUCB2 SMIM10 HBD TENT5A TMEM242 STXBP6 DARS1 IFT140 MRPL42 PLOD1 CBX5 VDAC2 SLC25A4 DYNC2LI1 MRPS18A FRA10AC1 RRM1 GPN1 PRDX3 NFIA CCT2 METTL5 STMN1 DLAT KEL TAFA2 MIX23 CA1 RABEPK HENMT1 ABCC4 DNAJC6 TCP1 CCT7 ABHD14A GLRX3 GNL3 FUCA2 RYR3 C8orf88 TMEM216 GDI2 ERP44 CTNNAL1 TIPIN PCMT1 POLE3 CCT5 MAPK1IP1L NMI SLC25A1 SVOPL CALU DDIAS CLGN HMMR ZEB2 STON2 ELOVL1 AHCY DDX10 ZNF555 MLLT11 CALM2 PLEKHA3 CA2 ECI2 PGM2 PELO HDAC11 TMPO STRN3 CASP2 LRPAP1 CCNE2 PGAM1 POLR3F ERAL1 RMP64 CANX SSB RPUSD2 LAS1L TARS1 PPP1R9A MEST FABP5 MRPS9 GLUL ACSM1 SKIL PDLIM1 C2orf66 PLOD2 YWHAE SH3BGRL NBR1 ERO1A CHCHD4 EAF2 FUCA1 MS4A2 EXOSC7 NRSN2 THOC7 CDKN3 SHCBP1 GTPBP4 RTF2 YIF1B EFTUD2 HBB UGGT2 GPKOW SUGT1 MPC2 MRPL58 EXO1 NAA38 DDOST CFH DMC1 PSMD12 RAB7A ADK RMDN2 MAK16 PFKL CD59 CASP9 ACAT1 FASTKD2 TAF1B CUEDC2 STXBP1 MPP1 SLC10A5 DCUN1D1 ARHGEF19 TOPBP1 QARS1 MTRF1L ZNF518B CXADR LEPROT NDUFA2 S100A4 ASH2L VRK1 ASF1B TAL1 RCBTB1 PNRC2 NNT DEPDC1B RUVBL1 SMARCA1 TMEM14C ABCE1 ZW10 TOR1AIP1 STK17B NSDHL PRPF4 PPA1 HSPA8 TXLNA FASTKD3 TMBIM6 NUP188 REXO2 FOSL1 RAB11A NOG NUP62CL PCLAF MTIF2 STIP1 PPIA DDX39A RCL1 PDE6D FHL2 MPI ARK2N RSU1 SEPTIN7 B3GNT2 TM7SF3 KIT AFMID RUVBL2 TALDO1 MCM4 APOC1 C9orf40 NQO1 NOP56 TPM3 LAMTOR2 PHGDH CENPU SERPINB6 TSN PNMT MAP7D3 EXOSC5 SNX2 ITGB1 PRPF38A AXL RMND5A UCK2 MCM10 CLSPN DCPH1 ZNF367 CREBL2 GPI PIGW MT2A PHF6 FBN1 SARS1 MCM3 SEC22B FANCG MMADHC BTN3A3 NT5DC1 MCRS1 CENPK ATP5F1B SAR1A STT3A ARCN1 BEX3 TYMS CENPM FAM178B USP11 KNTC1 CKS1B UBA3 PDZD8 NT5C3A UROD ARV1 TTK STAT5A ZNF670 LETM1 MGST1 ATP5MC1 GOLGA7 CDCA5 POLE2 HDAC2 CLPB FASTKD1 CHP1 CAT ZNF300 CPB1 ITM2A CERS2 GCDH NUDC UCP2 SUV39H2 PRELID3B PRIM1 MRPS22 RNASE1 TRUB1 CCDC152 CPPED1 NUP43 GART TUBA1B ETV5 BCAP29 PDIA4 PRKG2 SLC14A1 FHL1
